Paper: PMC8892738
Source: Rummagene, which extracts columns of genes from supplementary tables. Genes are given as human symbols even where the study used another organism, and not in the table's order.

Column: 13046_2022_2300_MOESM8_ESM.xlsx-Sheet1-Additional_file_8_Table_S3_List_of_primer_sequences
Caption: in the study are summarized in Additional file 7: Table S2 and Additional file **8**  Additional file 8: Table S3. List of primer sequences
Genes (27): RPS29 IFI27L1 CCR5 CCR1 RPLP1 CCL5 SLC25A24 PRXL2B CD44 CCR4 GAPDH BOLA2B GALNT15 GPR75 LNP1 CCR3 RAB11FIP3 RPL31 C7 PAK1IP1 REEP2 F2R THBS2 COL14A1 DYRK1B GSDMD SLC25A26

Column: 13046_2022_2300_MOESM6_ESM.xlsx-Sheet1-Additional_file_6_Table_S1_List_of_primary_antibodies_used_in_the_study
Caption: The primary antibodies used in the study are summarized in Additional file **6**  Additional file 6: Table S1. List of primary antibodies used in the study
Genes (15): SLC25A24 CDH5 CCR4 FLI1 PECAM1 CCR3 GAPDH THY1 CD44 FAP CCR1 CCR5 VEGFA GPR75 CCL5
